Paper: PMC6517383
Gene lists read by software from the paper's tables and supplementary files (Rummagene). Names were converted to human gene symbols, whatever the organism studied; row order is not kept.

Column: 41598_2019_Article_43779.nxml--Chemotaxis_adhesion_migration
Caption: the Stanford11 were selected (referred to as Panel-HC) regardless of the biological functions (Table **3**)  Genes used in evaluation of the impact of biological function informationPanel-HCDDAH2SQRDLPTPN22GPR84FERMT3HLA-DMBKIAA1468CDK5RAP3NOVCPVL
Genes (7): CD63, C3AR1, CD177, CCR1, FCER1G, FES, ADGRE1

Column: 41598_2019_Article_43779.nxml--The_11_highest_correlated_genes
Genes (11): ZDHHC19, RPGRIP1, NMRK1, GNA15, ATOSA, CEACAM1, HLA-DPB1, C3AR1, TGFBI, BATF, MTCH1

Column: 41598_2019_Article_43779.nxml--Chemotaxis_adhesion_migration_processes
Genes (9): GPR84, CPVL, DDAH2, SQOR, PTPN22, RELCH, HLA-DMB, FERMT3, CDK5RAP3
